Gene lists read by software from the paper's tables and supplementary files (Rummagene). Names were converted to human gene symbols, whatever the organism studied; row order is not kept.

Genes (30): SHC4, ADORA2A, IGSF11, EBF1, DVL1, FAT1, SLC11A1, ANKRD40, MCF2L2, IRF4, IL12RB1, CYTL1, C1S, RNF39, LRBA, TNFSF15, RASGRP3, STX18, PPP1R11, PDK4, RADIL, TCF4, DDX60, SUSD4, SUPT16H, TAX1BP1, NFKB2, INTS7, SCARB1, SYTL2
Column: v1.xml-TABLE_5-Probe_ID

Genes (9): DDX60, MCF2L2, SYTL2, RASGRP3, PPP1R11, RADIL, EBF1, SLC11A1, SCARB1
Column: EM-67-0-s001.docx-2-Gene_Name

Paper: PMC13653129
